Paper: PMC7974552 (part 2 of 3)
Source: Rummagene, which extracts columns of genes from supplementary tables. Genes are given as human symbols even where the study used another organism, and not in the table's order.

Column: mmc3.xlsx-cluster_N10_marker_genes-Unnamed_0
Genes (74): TM4SF1 CDC42EP5 SELENOM CXCL14 CAVIN3 ANAPC16 ROCK1 NR2F2 CSRP2 MYL9 NFKBIA LY6E MRPS6 PTP4A3 BGN GUCY1A1 RAMP2 COXFA4 TPM3 APOD ZFHX3 UBA2 CKB TCIM PPP1R12A DCN SOD3 FCGRT SBSPON C11orf96 FILIP1 ANXA2 LMOD1 LRRFIP1 CCDC107 IGFBP7 TSC22D1 SORBS2 ACTA2 S100A4 TSHZ2 MGP SFRP1 HSPB1 NRGN BCAM ADIRF ZEB2 FLNA ITIH5 SDC2 AFDN CFL2 TNS1 TAGLN NET1 RRAS PPA1 ADD3 MYH11 CAVIN1 SH3BGRL CRACR2B CHCHD10 ITM2A HES4 IGFBP5 FXYD1 TPM2 XBP1 CALD1 CRIP1 RRAD CCDC3

Column: mmc3.xlsx-cluster_N11_marker_genes-Unnamed_0
Genes (161): LIMS2 ATP13A3 AOPEP EPS8 SFRP1 ATP5PF MARCKSL1 SOX17 RPL26 KLF2 EPAS1 JAM2 DCN HLA-C FXYD5 CXCL14 GIMAP1 CAV2 CLDN5 NAA38 PSIP1 CAV1 BST2 NOTCH4 PTMA VEGFC ARPC1B JAG2 SYNE2 IFI6 CAPZA2 RPLP0 SLFN5 RAMP2 RAC1 SH3BGRL3 CD151 TPD52L1 S1PR1 OAZ2 NOVA1 EFNB2 TMEM176B ADAMTS1 A2M TAGLN2 RRAS FAM107A CD93 TACC1 GPIHBP1 ADGRL4 MEF2C SELENOW SEMA3G HLA-A APOD ESAM HLA-E GNAQ MMRN2 SOX18 PSMB8 THSD7A TMED3 CXCL12 GARRE1 BMPR2 CFD RPL12 MAST4 CRABP2 CDC37 CLEC14A KCTD12 TNFRSF1B STMN1 RPL10A XBP1 IFI27 CD320 PTPRB RHOC CAPG TXNIP MTUS1 NPDC1 EMCN CHPT1 GIMAP4 DOCK9 IFITM2 PTPN12 CDH5 ECSCR STOM EMP2 PECAM1 TINAGL1 CRIP2 RNASE1 PPP1R14A RND3 ADGRF5 MYH9 MAP4 MYCT1 ANXA3 PALMD PLS3 SRP14 SPARCL1 LAP3 TIMP3 OCIAD2 HEY1 ICAM2 SCGB3A1 MGP PLPP1 POMP GNB1 ISG15 PTPRM CD74 RPL14 UTRN RDX LIFR IGFBP5 FEZ2 AQP7 EGFL7 MGST2 RHOA GNAI2 PARP14 IFITM3 MARCKS NHERF2 ID1 RPS4X B2M ACTN4 BTNL9 FLT1 AIF1L RPS24 PSMB9 TMOD3 HLA-B TMSB10 IGFBP3 MGST1 CD34 CLIC4 CYSTM1 SRGN ENG ACVRL1 HES4

Column: mmc3.xlsx-cluster_N12_marker_genes-Unnamed_0
Genes (100): CXCL14 NEK10 ANXA1 S100A6 KRT15 CAV1 TAGLN CCDC80 PIP H2AJ RAMP2 SLC38A1 VIM LGALS3 IGFBP7 S100A4 GSN TMEM176B TSTD1 IGFBP6 STARD10 ACADSB HLA-B CAV2 MAGED2 CXCL12 STC2 MFGE8 NHERF1 CALD1 TFPI AR DPYSL2 DHCR24 NDRG2 SGK1 TUBA1A SPARCL1 NCOA7 DCN SUB1 SPARC FABP5 TCF4 SMIM14 SPDEF MGP SFRP1 S100A1 TGFBR2 FXYD1 PLAC9 TMSB4X MIF EFHD1 ARID5B IFI27 GNG11 ID1 TPM2 YBX1 AFF3 ALCAM SLC4A7 TIMP2 ITM2A RUNX1 LTF VAMP5 SLC39A6 FSTL1 XBP1 APOE AZGP1 SMIM22 IFI16 ATP6V1G1 LHFPL6 TFF1 COL1A1 TSHZ2 IFITM3 RGCC CD74 MYL9 SPRY1 ELAPOR1 ELOVL5 S100A10 CRYAB FASN SCUBE2 GYPC PHLDA1 CAVIN1 LGALS1 TMED10 MLPH TFF3 CCN2

Column: mmc3.xlsx-cluster_N13_marker_genes-Unnamed_0
Genes (140): NPC2 HLA-C TSPAN7 IFITM2 TMED3 MGP TGFBR3 ADIRF CAPG DUSP23 CD44 CRYAB IFITM1 MGST1 MALL RALGAPA2 CXCL14 FTH1 HLA-E RAMP3 RND3 CD320 SOX4 GSN RHOB TPM1 HLA-DRB1 CTSC MYCT1 DPYSL2 SNTB2 FTL CD93 FKBP1A CLEC14A CRABP2 THBD NDRG1 HSPG2 B2M MYL9 TMSB10 CPXM2 PHLDA2 TGFBR2 ETS2 HLA-DRA THSD7A APOD IFI27 SDCBP COL6A2 HES4 MGST2 TXNIP MMRN2 FZD4 GIMAP7 DIPK2B IL1R1 EGFL7 TPD52L1 PLVAP IFI44L IL33 CXCL2 GCSH HLA-DQB1 SNCG AQP1 GIMAP6 RBP7 HLA-DMA POLE4 LIFR CLU ABLIM1 PLSCR1 IFITM3 ATF3 HLA-DPA1 TMEM273 VWF CHPT1 NNMT MYH9 DCN IFI16 GUK1 LPAR6 ANKRD29 CCL14 GPX4 RBP1 A2M ITGA6 NRN1 ADGRL4 HLA-B CALCRL RNASE1 ECSCR NPDC1 JUND TBX3 IGFBP7 IGFBP6 LMO2 CD74 ACKR1 LMCD1 HLA-DPB1 COL1A1 PECAM1 MRTFB NUAK1 TMSB4X IGFBP4 RAMP2 SCGB3A1 EMCN CST3 OLFM1 SMS SPARCL1 CTSH LRATD2 XBP1 TSHZ2 CD9 KCTD12 EFHD1 RASA4 HLA-A SELENOW LY6E SFRP1 JAM2 SHC1 CFI

Column: mmc3.xlsx-cluster_N14_marker_genes-Unnamed_0
Genes (1753): PLK2 CLTB CFL1 CTSZ AMD1 YIPF4 OSBPL8 MT-ND1 ZNF644 BCL3 CCDC50 ARF4 TUSC3 BUD31 ENAH GABARAP SRRM1 DPYSL2 SPATS2L POLR1H TRIM8 SLC75A1 IQGAP1 PEA15 EIF4A1 TAX1BP1 IER5L ITGA6 MYL9 CRACR2B ACTR2 NDUFA13 RAP1B CD34 HP1BP3 AQP3 YPEL5 BOD1L1 DNAJA1 ENG PLSCR1 FAM241A SLC25A6 ENY2 EIF4EBP1 SAT2 ANGPTL4 LTBP3 TLN1 BEX3 RBM3 TGIF1 RPL11 PPP2CA RAC1 PPIG PRNP RPS23 PRPS2 CSNK2B NCKAP1 TYMP OGA HADHA TFDP2 PTPRA RBM25 MAP3K2 EEF1A1 SOCS1 HLA-A RABEP1 IFI27L2 RTF1 HNRNPA1 UBE2R2 CARD19 YPEL3 PHACTR2 PAWR RBM7 ADNP A2M PIGR ESF1 PUM1 HIKESHI MPC2 NPM1 RPL28 REST ALDH1L1 GAPDH SUPT16H NECTIN2 DYNLRB1 SREK1 RPS17 ZKSCAN1 ADD3 CAPZA2 ARHGEF12 EID1 NSRP1 ATF4 EEF1B2 ARL6IP1 ARL4A TALDO1 ITGB1BP1 SAT1 PPP1R10 RPS20 USP34 WTAP ESD MVD KIF5B SLIRP RPS14 ANKRD11 MGST2 LUC7L3 TPD52L1 DPP7 EIF2S3 AQP1 CHD4 TMCO1 ZBTB38 KANSL1 SDCBP CTSD TMEM230 CRABP1 ZNF24 PLAT ATP5PF WDR13 PFN2 SMARCC1 RPL41 RPLP2 DEPP1 KIF9 HBEGF TCN1 PTMS RNMT ARL2 RPS9 ATP1B1 SYF2 RPL30 H1-10 HMGN1 SKIL MAPK13 JUN UBE3A WWTR1 EIF1AX MDH1 CAVIN3 RARRES2 ANKRD12 PHF3 KCNK1 LALBA MED13 WNK1 ERH RPS15 OXCT1 UXT CDC42SE1 PTP4A2 MAGOH COL4A2 CDC37 UGDH BOD1 RPL10 TMOD3 KRT15 POGZ SYPL1 ERICH1 MT-CO1 LENG8 GSTO1 MUC4 CERS4 S100B JUND USP8 RAB6A GIPC1 H2AJ CD14 DNAJC10 TMEM50B PGM1 BAZ2B CCSER2 ZMYND11 SSR2 INSR OFD1 PDCD4 DYNC1LI2 RHEB VMP1 LPO UBC HTRA1 MPLKIP SRSF2 NBL1 RPS26 RCAN1 EMP3 SHOC2 IER5 PNRC1 SQSTM1 P4HB UBE2S BAMBI TIAL1 UBE2D3 UBE2D1 RANBP1 ZNF207 TCEAL4 GLO1 CYBA TMEM160 ADIRF ZFAND6 TMEM87A HLA-B RPS28 ARID4B FTL RNPS1 SLC38A1 HEXIM1 SLC12A2 RASD1 PPP1R14B GSTP1 LTF TUBB TSPAN13 FAM162A CBX1 TMEM14C MRPL32 TOP1 C1orf52 LMNA RPL34 PCNP KLF4 HSP90AB1 TM7SF2 S100A16 RAB34 PRSS8 ESAM SRSF3 MYCBP2 HIGD2A ZRANB2 C11orf96 ID3 HDAC2 PSMA4 SERPINF2 AZGP1 H2AX NFIA HYAL2 TNFSF10 CFAP97 PAFAH1B2 BRK1 SOX4 PON2 SORBS3 CAST H4C3 CCT4 LDHA EFNB2 YWHAQ CAP1 THOC2 UTRN HSPD1 IMPDH2 TM2D1 PYCR1 STAT3 MBTPS1 DHRS7 IRF1 GNAI3 YTHDC1 CTSF FNBP4 DDX24 HNRNPK NANS TRA2A ITM2A RBMX SRP9 VCL AKR1A1 CCNL2 RPSA CCND1 CD55 STAT5A RPL13A SAP18 POLE3 SPTSSA SEM1 DYNLL1 C3 TMED3 RBBP4 PKM COX20 UBA2 RPS16 AFF4 CALR BCAP29 MUC1 EIF2AK4 FASN SRSF11 MYL6 NME3 MAP1LC3A ELF1 PPP2CB AP1M2 SYNE2 PA2G4 MTPN FGFR1OP2 NEU1 SELENOF LUM SECISBP2 TNFSF12 H2AZ2 SLFN5 EPAS1 ARPC5 EIF2AK2 TPM2 SRGN DDAH2 WEE1 LMCD1 HSP90B1 SMIM22 ISG20 PLS3 SHISA8 ACAP2 CNOT2 DNAJB4 SF3B6 MTUS1 UACA LYZ CPE MTDH MRC1 SPARCL1 CCN1 PTPN11 SF3B2 CBX5 RPS15A SCGB2A2 MTHFD2L FAM133B NSA2 GOLGB1 TM4SF18 TUBA1A IST1 KMT2C OCIAD2 SNRPB SRSF5 RDX ABHD5 TNFRSF11B SPINT2 SOD2 FLNA RPL36A POMP SOD1 PNISR MLX ACSL1 TCF25 ROCK1 CHURC1 PLK3 MYO6 EEA1 TCIM GLOD5 CALCOCO2 DDIT4 S100A1 OSER1 BCAM SELENOH SNRPN LPAR6 TOB2 TXN2 HLA-E RPS5 PRSS23 LDHB RNF19A MSN RPS7 ARID1A LIMA1 GPAT4 CLNS1A RPL5 SUN1 TIMP2 IFI6 LAMB2 TMEM125 CBX6 MAFF ZFAND5 YY1 ADH5 SPRY1 THRAP3 RPL37A IRF2BPL RABAC1 USP22 TPR NTAN1 EIF4B ZYX GTF2I CHD1 CYSTM1 REL RPL39 CCDC85B HYI UBE2B PBRM1 FOSB HSD17B2 EMP2 NFE2L2 LUC7L2 ISG15 SRSF6 NHERF2 HLA-DPB1 RPL19 APIP MFGE8 ACO1 HNRNPUL1 ANKRD10 SELENOW RPL35 PFDN5 VPS13C CSN2 TAOK3 ITGB1 FXR1 RRAGD RPS27A DLC1 ARGLU1 MCEE HSPA5 CTSL MARCKSL1 PNPLA8 IQGAP2 NUCB2 GMPPB VIM HMGB2 KMT2A TMEM123 CES4A NICOL1 CAV2 PTMA KCNN4 COX7A2L SP100 S100A13 FLOT1 FBP1 CHCHD5 CALM2 ACAT2 PLPP1 RPL31 PJA2 TMEM50A SNX6 MZT2A CSN1S1 EIF5 NXF1 MAGI1 SLC34A2 BPTF CAND1 IRF2BP2 ATP5F1E NDUFS4 XBP1 TBX3 THRSP FKBP1A WAC UBXN4 VAMP8 PFDN2 ITPR2 RBPJ CHMP5 UBE2I PSMB9 ARIH1 VDAC3 APP PCBP1 TRIR KMT2E TRIM44 RWDD1 CGGBP1 CFAP36 TXN DDIT3 ZBTB20 ARPP19 CLINT1 BTG3 OSBPL1A HSPG2 LASP1 RPL27A COMMD6 NDUFB2 WFDC2 KRT18 CLU ODAM TMEM176B SRSF1 GLS FLNB TMSB4X PPP1R16A PRP4K PTTG1IP LMO4 MDK TMEM176A RAB14 TMEM14A SERPINF1 RPL21 TBCB CCNL1 APPL1 INTS6 SPARC HEXB CSRP1 NPFFR2 CSKMT CSTB RPS11 GADD45B PCYT2 SERINC3 TOB1 COL3A1 EVL LUZP1 MCRIP1 PRPF40A IMMP2L PAIP2B ALDH9A1 RPL18A SPTAN1 PSMG2 NUCB1 DYNC1H1 HSPA2 RAB21 PSMA7 MPC1 ACIN1 ETS1 CMTM8 LHFPL6 ECRG4 PPP3CA TRA2B TMEM236 HIBCH ARL5B QKI CTNND1 BLTP1 HERC2 ZC3HAV1 RPS6 ORMDL1 LRRFIP2 NCOR1 FBL COX6B1 PALMD SAV1 SENP6 RBP1 HNRNPAB KTN1 TPM1 RPS27 FABP5 NFKBIA AMN KHDRBS3 PPP1R12A CA6 HSPB1 RNASE1 PRPF6 EEF1D NFATC3 ZNF292 CSN3 UGCG SET SVBP CRTAP MBNL2 VEZF1 PPFIBP1 BICDL2 REX1BD BAZ1A KPNB1 CLDN4 AAMDC ADAMTS1 PPP1R15A GLRX CANT1 POLR2F HES4 ATRX ILK TCEA2 FXYD1 MAT2A AKR7A2 RFC1 CYB5A H2AZ1 PPP4R2 NFIX BRD2 FRG1 EXTL1 ISCA1 ARHGAP45 RCN2 UBE2H CALU DNAJC8 KHDRBS1 MAP4 GINM1 SUPT4H1 DNAJB1 PRMT1 CDKN2AIP GSN PKIG ANP32A ITM2B CHD2 CLDN5 EMP1 ADD1 HSPA1B NKTR NUPR1 HNRNPR SMDT1 MT-ND4L ATP2C2 PPIL4 TBC1D9 ADCY3 JTB SERPINH1 TUBB2A TIMP1 GSTM3 MYADM ILF3 EIF3E LPP DSG2 ZG16B RACK1 NR3C1 NCOA7 PAFAH1B1 TLE4 FAM174A YTHDF2 STXBP2 CHP1 UQCR11 CDV3 ATF3 NUCKS1 COL1A2 CAPN2 UBA52 RGCC EIF5B NEDD8 MTLN DYNC1I2 RPL22L1 PDLIM2 RSL1D1 HERPUD1 PRXL2A HNRNPL SRP14 NDUFA11 HCFC1R1 FCGRT NMT1 PHLDA1 TERF2IP MPHOSPH8 FIS1 TJP3 PNKD MT1E RPL23 BTG1 QTRT1 DNAJC19 MRFAP1 TM9SF3 SOCS3 TTC3 CEMIP2 WBP2 SHMT1 ZBTB7A NPEPPS ID2 TC2N ETS2 PNRC2 CRYAB CHIC2 TRMT112 RPL9 CEBPB NEDD9 SOCS2 MEAF6 FDPS NOP58 MT-ND5 SNX3 SLC39A1 SLTM IFITM1 VWF MT1X CD163L1 NOSIP GSPT1 H3-3B SIAH1 DDX21 GADD45G MLEC NFAT5 ARRDC3 CD99 EIF3G YBX1 KLF6 JUNB CCDC59 KLF9 RPL32 ABI2 TJP1 MYC EPC1 GYPC EPCAM DST DICER1 IFT20 KLF10 RPL12 RPS29 DHX36 EIF3F CYBRD1 FKBP4 RPS4X MED28 BLOC1S1 DDX46 ARHGEF26 MRPS21 SPAG9 RALBP1 WBP11 CALM1 SLC39A6 ELOVL5 SUB1 CD164 C1orf21 TUBB6 MAP1LC3B TCF4 IRX2 SFRP1 CHD9 SERBP1 AHCYL1 ACACB NT5C SELENOP VSIR SRSF10 CTDSP1 PLAAT4 MLF1 RHOA SMPDL3B RERG DARS1 HSPE1 GLIPR2 PPT1 ZFP36L1 MXRA7 PRDX1 COX6C DAP S100A10 PLIN2 CTNNB1 RPL23A COX7A1 COL15A1 SLC35A2 ROCK2 APLP2 CSNK1D RBM6 RAD21 COL18A1 CD320 TSC22D1 RBM5 FAM204A MYL6B ELOVL1 TMA7 DRAP1 DHX15 RAMP2 CHPT1 CHMP1B FHL1 VAT1 VAMP2 MT-CO2 PDHA1 SERPING1 FABP4 NDRG2 STOM TCEAL9 CEL RNF213 GPX4 GPBP1 FOLR1 FOSL2 PABPC4 LAMTOR4 NR4A2 SFPQ SELENOK TMEM147 CALD1 MIDN DAD1 COPZ1 BCLAF1 PTBP3 JAK1 JMJD1C PHPT1 PLIN3 TRIP12 SCARB2 LSM5 RNF115 GATA3 PDCD10 METTL26 IP6K2 DNAJB14 ADAM10 RPS8 MPRIP RPLP0 C6orf15 SLC39A8 HIPK2 CAMLG IFITM2 ABCG2 PTEN RPS2 AK3 SLC40A1 YWHAZ ADM GAS6 KDSR RPS24 MYL12B SUMO2 RPL7A DUSP5 RAB18 TMEM109 CCN2 SLPI TMEM165 RPL13 ERGIC3 BTF3 SERINC1 ZNF428 YME1L1 IL32 CD44 ANXA11 PPP1R13B PCF11 U2SURP STATH MYL12A SEC11A MICOS13 AKAP9 LIMCH1 LAMA3 MAGED1 RCN1 BTN1A1 RPL24 GFUS RPL36 WASL GALE PSME1 IDH2 GABARAPL2 TUBB4B RBM39 ABLIM1 NAAA TGOLN2 DUSP1 FKBP8 SORBS2 ANP32B CCDC80 OAZ1 OCIAD1 SUMO1 SRPK2 LRRFIP1 RSU1 SON BORCS7 RPL38 CMTM6 CHRDL2 RGS10 SNAI1 PAPOLA SAP30BP MMAB SMG1 CDC7 TRIB1 TPT1 NDRG1 TACSTD2 PDXK MT2A RB1CC1 HNRNPF ANKH SCAF11 B4GALT1 SH3BGRL GMFG EWSR1 NDUFV2 RPL3 LSM2 TBL1XR1 EMCN SHISA5 BDP1 DNAJB6 RPL35A MEF2A PFN1 ATP6AP2 MT-ND3 IGFBP7 CWC25 IFNGR1 IFITM3 TPM3 ST13 RAB5C WDR83OS GMDS SF3B1 TIPARP BUB3 POLR2A ANXA3 ANXA2 GTF2B CAPZB RSRC2 ALDH1A3 MT-CO3 MCL1 PCBP2 EGR3 IDS TMEM92 PLCG2 TAGLN STMN1 PSMA1 CENPC GNB1 ARID1B SYNCRIP CD74 TTC19 UQCR10 ARPC2 NFIB TSPAN4 BAX DDX3X PAIP2 EIF4G2 RBM17 EIF3B HIBADH RPL7 EFCAB14 ATP5F1D SLC50A1 TSPO FKBP9 FAU PRRC2B CLIC1 MUC15 MLLT6 TSHZ2 KLF2 RBMS1 LAPTM4A TMEM120A TACC1 TOX4 LUC7L COL4A1 SERTAD3 IGFBP4 TSPYL2 PRKDC CCT3 CREB3L1 DCXR PKN2 UBL5 COX4I1 TAF11 RPS3 FEZ2 TPI1 CDC42EP1 CIRBP TFF3 KPNA4 BNIP3 CIMAP1B HSPA1A TXNIP TPRKB NUFIP2 UBB PBX1 ORAI1 ASXL1 C19orf53 MRPL33 NDUFB9 MT-ND2 TAPBP NDUFB4 NPC2 GNG11 SLC38A2 CRK FADS3 ATP5MC2 DNAJB2 HAPSTR1 MYO1B BCL7C SNU13 PIGT MT-CYB MTA1 CRIP2 ACTG1 SNRPE HNRNPDL SCGB3A1 IER3 CXCL12 CAVIN1 RAN C8orf33 MIIP COXFA4L3 WASF2 GGNBP2 DDX6 RPL4 SOSTDC1 SWAP70 SMAD2 EPS8 BMPR2 MGMT PEBP1 LGALS1 KRT8 CHMP3 VAMP5 PTBP1 SCP2 CLDN7 GPAT2 HSP90AA1 MDM4 TXNDC12 ARID5A RPL18 UQCRH RPS19 CD9 TSC22D2 C5orf24 EDF1 SSB PDLIM1 PCM1 TRAPPC1 SF3B5 NAP1L1 CIRSR SPTBN1 SEC14L1 COX7C YWHAG MGP TOMM7 BTG2 DAZAP2 SLC25A36 SNRPF SDC4 MZT2B SRSF7 EIF3K PSIP1 AKAP13 SMIM14 IFI27 OAZ3 RPLP1 NHP2 ARID5B RPL22 RPS18 PWP1 COL6A1 LAMP1 NINJ1 YWHAE ACTB BSPRY TIMM13 FUCA1 C11orf58 IK SASH1 UPF2 ACTN1 SMARCA2 ATP6V1G1 EFNA1 CELF1 CDC26 ANXA6 PPP1R14A S100A6 SNRPD2 UFM1 ZFAND2A RPL29 G0S2 RRAS OPTN RDH11 GNG5 ARG2 TINAGL1 TIA1 MACF1 JPT1 HLA-DPA1 XDH ANXA5 ELF5 EML4 BBX EGFL7 DEK EIF4E R3HDM2 NONO ELF2 ID1 PAXX ZFP36 RPS21 PDIA6 CFDP1 GADD45A SNCG EIF4A2 NR4A1 HIPK3 SNRPB2 CYB5R3 FAM107B MAGED2 CNTFR HMGB3 RPL37 PCMTD1 CAMK2N1 MINDY2 MARCKS FOXP1 IFRD1 ID4 KATNBL1 PLEC CLEC2B FIBP NACA ATP5MF RETREG1 RBPMS POLR1D FUS CTSH CDKN1A CDKN1C TNRC6A RUNX1 PTHLH RPS13 EBP GLUD1 NIPBL LGALS3 LSM14A USP53 RERE XRN2 TNRC6B TAF1D OAZ2 RPS25 NTN4 KLK6 ATG12 RAI14 CSNK1E PHF14 GCHFR PHB2 SRA1 RASSF6 HNRNPC PLAC9 CDC42 C12orf57 GSS SLC30A2 HINT1 LSM8 NUDC TCEAL3 MAFB ZMYM2 TSPAN12 SOD3 CFAP20 CYCS PRRC2C TMBIM6 CBX3 LEPROT SSBP4 CSRNP1 TMEM259 YBX3 RNH1 PABPN1 TLE5 NSD3 APOD CKS2 CEBPZ CDH1 ARHGAP18 TRPS1 CFLAR TPM4 NOL7 SEC62 MAGIX MOB2 SRSF9 UPF3A BSG CLDND1 FLYWCH2 ODF2L RBP7 XRCC5 BST2 TECR TCF7L2 ATP6V0E1 ZFP36L2 PPIC MIF MGST1 RPL17 ERF HLA-DRA LRRC26 FAAP20 NFKBIZ PODXL EBPL PIK3R3 UBXN1 MOB1A RPL14 RND3 HNRNPA0 METAP2 RSF1 PECAM1 RALY CDKN1B UBE2N CRIP1 SLC25A4 YES1 CHMP4B SERTAD1 HOOK3 LIMS1 MORF4L2 RSRP1 TUBA1B OLAH CYTIP MGLL FAM120A PRKAR1A KRTCAP3 CCL28 CCNI ANXA1 KLF15 EGR1 B2M LEPROTL1 CYTH2 ATN1 FTH1 HSBP1 TCEA1 NDUFA12 MT-ATP6 RPL26 LIFR NUCLEOLIN RO60 SIVA1 ERRFI1 LGALS3BP COX8A VGLL4 CRBN CRABP2 UGP2 EIF3L SETD5 PLPP3 LSM6 SH3BP5 PRPF38B BNIP2 PHIP SYCE1L FGFR1 UBE2F PDK4 AREG COL6A2 SEC31A HNRNPH1 RAB5IF HNRNPM PMP22 MT-ND4 ATP1A1 AFDN PDLIM5 LARP7 FERMT2 GNAQ C6orf62 MYLIP TM4SF1 ARHGAP29 WSB1 HBP1 RPS10 SDC2 MORF4L1 MSMO1 EIF1B PDZK1IP1 EIF3A GLG1 MAPRE1 TSPAN14 MCUR1 PPP1R7 TUT4 LY6E PNN PITPNB ZNF638 CPEB4 AP2B1 S100A4 CA2 PHF20L1 DSP SRI STC2 PRCP EIF1 RHOB TKT FNIP1 VKORC1 PGRMC2 DAAM1 UBE2Q2 PTGES3 ZC3H13 FABP3 TRIM28 SERPINB1 HACD3 CNN3 DUSP6 N4BP2L2 CREBRF SRSF4 ARHGDIB HNRNPA2B1 RSBN1L GOLGA4 THUMPD1 SMARCA5 NTRK2 RNF145 AKR1C1 FOXN3 ZBTB44 HNRNPA3 IRX1 NOP53 OSMR ACSS2 AIF1L PPIA FXYD5 MEF2C PALLD CUEDC2 SMCHD1 DCN AHNAK SMAD5 ARL6IP4 SEC11C HNRNPD SNRPD1 TAOK1 ACTN4 HNRNPU SERINC2 DUT UBA5 RPS3A SRRM2 KDM6B BRD4 CIAO2B PPP1CC SNRNP70 CNBP NR2F2 MGST3 HLA-DRB1 FOS CHD6 IDI1 TST IL6ST CLK1 FDFT1 NAA38 LSM7 HSPH1 CTTN GNAI2 CNDP2 ZNF22 SUMO3 GREM2 NBEAL1 MIER1 CPQ LPL RAB25 EIF4A3 CYB561D2 HMGB1 SLC44A1 CAV1 PTS CD24 TRIOBP GNAS WDR43 ACTR3 MED13L EHF PKN3 NUDT8 HLA-C TAX1BP3 PABPC1 RPS12 TAGLN2 ATP2A2 MBNL1 CSNK1A1 RBM8A S100A9 RHOC TGFBR2 AIP RBX1 DDX18 DHRS3 ECE1 MYH9 TMX4 RSL24D1 NASP FSTL1 FAM3B H1-0 CLIC4 HES1 LITAF PPP2R2A CIDEA TAF7 RPL27 NOP56 SLC25A3 ZNF106 SPSB3 IGFBP5 BBLN NOP10 SF1 PKP4 YWHAB PFDN4 TDG SPOP NXT1 SPP1 RPL6 ARF6 DNAJC12 GLUL ING1 PPIB ELF3 PTPN12 KIAA1217 PIK3R1 RPL10A RAB13 DDX5 APOE SLC37A1 ENO1 CNOT4 SSR4 EPHX1 BHLHE40 ASH1L BANF1 ERBIN RBBP6 PAK2 LDLR ZC3H12A COPS9 HNRNPH3 G3BP1 TIMP3 SMC3 NBDY MECP2 POLE4 DDX17 CEBPD DERL3 CANX DSTN RPL8 PURA CRIM1 CALB2 CFD FAM177A1 PPP1CB RPL15 EIF3D BNIP3L NNMT IER2 NENF APEX1 BZW1

Column: mmc3.xlsx-cluster_N15_marker_genes-Unnamed_0
Genes (47): ACTA2 TCF4 TSPAN13 IGFBP7 RAMP2 LHFPL6 IGFBP6 GSN PLAC9 RPL34 TIMP3 FABP5 APOD SFRP1 TM4SF18 TFPI KRT14 VIM IL6ST RBP7 CRYAB MGST2 CD99 IFITM2 B2M IFITM3 ACTG2 TXNIP GPX3 CALD1 FBXO32 CXCL14 TAGLN DCN CSRP1 CFD VAMP5 RARRES2 HLA-C IFI27 EPAS1 CXCL12 GNG11 MIA PRXL2A ADIRF MYLK

Column: mmc3.xlsx-cluster_N16_marker_genes-Unnamed_0
Genes (1616): NOSIP DDX46 SNAI1 HNRNPU RPL11 GLUL COX20 BTN1A1 KRT15 PECAM1 S100A13 MZT2A FOSB ACAP2 NUDT8 ZC3HAV1 GPNMB CTSL STAT5A LRATD2 MTPN VAMP5 MAGED1 ARHGEF12 PHLDA2 S100A6 APIP RPS13 RPL31 NUCKS1 VAMP3 BSG MAGOH FDPS VEZF1 HLA-C CDC26 BTF3 RAB13 NR2F2 FOXN3 SERINC3 KMT2E RPL14 MT2A HMGN1 LSM8 IFI27 LPIN1 ATP5F1E ROCK1 EIF3I ADIRF FSTL1 EFNA1 CAVIN1 EIF5 KHDRBS1 OST4 SF3B6 PPP1CB CSRP1 SOX9 HNRNPK IL32 TRMT112 TCIM C1orf210 SLC3A2 SLC34A2 GPBP1 FAM133B CMTM8 PLAAT3 ZNF334 SORBS3 SELENOW BRD4 HLA-DPB1 STAC2 RPL5 TPD52L1 CCL28 LYRM4 SMIM14 CDK4 C5orf24 ASCC2 LIMA1 PIGT GALNT3 UBE2D3 PSIP1 ELMO3 MTDH COX8A SLC35C1 TM4SF18 NPC2 GCHFR CCDC80 SH3BP4 UBE2L6 CDKN1C PLIN2 SCP2 TM2D1 ZG16B RALY SUMO1 S100A11 COX6A1 MFGE8 S100A4 YWHAE COX7A2L GABARAP YWHAQ EMC4 CSN2 SLC12A2 TMEM50A SELENOT MGP MARCKSL1 LPL RPL41 PGK1 SLC39A6 PIK3R1 HDAC2 SLC25A3 TSPAN13 LSM5 CCDC85B KIAA1217 PDLIM2 HEXIM1 PDLIM1 LEPROT PAIP2B SMC3 NDUFB9 CFD MAPK13 GLUD1 TTC23L KHDRBS3 BCL7C PFDN2 RBM3 KTN1 NDUFA6 ARPC2 MBNL1 CYB561D2 HNRNPDL MEAF6 CDC42 EIF3D CPNE3 UPF2 NPM1 CITED2 ACTR2 NUCLEOLIN TJP1 PGLS SEC62 ATP6V1G1 IRF1 RNASE1 ATP5MC1 ARHGAP18 RAPGEF2 ARL4A TPT1 EIF2AK2 ST13 IRF2BP2 SRI ABCD4 COX7A2 OLAH APOD PPP1R15A HACD3 TRA2B BCAP29 KRT18 RRBP1 ALDH9A1 EVL TAGLN2 MYL12A FRG1 COPS9 CXCL2 POMP CA6 RPL39 MRPL33 PDCD4 MYH9 RPL18A TCEA1 RPL34 ID3 A2M MKNK2 ATP6AP2 NT5C TUBB6 BMPR2 ELL2 MT-CO3 CYTIP MTHFD2L TUBA1B SERPING1 HSD17B7 CCDC50 CAMLG TGFBR2 HSP90AB1 ANKRD37 TNFSF12 PBX1 YIPF4 UTRN EEF1D RALBP1 MORF4L2 OAZ2 UBE2I CYBA VIM ZFAND6 MYL9 ACTG1 CTSH MAP1LC3B ISCA1 VKORC1 UGDH CEL CLNS1A RPL17 AMN PSMB6 HLA-A PCYT2 CST3 CD81 CHRDL2 CD44 NDUFB5 ABCG2 ENO1 SYF2 RCN1 SCAF11 FEZ2 PPP1R12A SLC39A8 RBPJ SERPINH1 RPL38 ISG15 NDUFB11 IRX1 PFN1 SMARCA5 LIMS1 LDHA ARHGAP29 HEBP2 TLE4 PTP4A2 SP100 CEBPZ NUCB1 ZNF644 LRRFIP2 RRAS RPL23A MT-ATP6 RCAN1 ACACB RPS23 UBE2S SIAH1 ASAH1 RPS17 ARL2 TCEAL8 RPL35A IFITM3 IRX5 ISG20 FKBP4 RRAGD NOP53 CANT1 FLOT1 CEBPD CHMP4B DPYSL2 TGIF1 SMAD5 RPS3A MCFD2 MGST2 SLC25A5 RPS18 EMP1 RETREG1 WASF2 SELENOH LY6E FAM177A1 ANXA6 ECE1 FCGRT COX5B RPL29 MZT2B GNG11 TST SAP18 CD164 COL1A2 ATOX1 FGFR1OP2 TLN1 TMOD3 UBB ZBTB7B CRIP2 RPS15 TBX3 MRFAP1 RPL26 METAP2 RBM8A HNRNPUL1 ANXA11 APOE LUM S100A16 NDUFA12 RPS10 COBLL1 RNASEH2C ZFP36L2 PLSCR1 TPR SNRPD2 UBE2A HMGCS1 PPP2CB HADHA PTMS SMIM26 MYL12B TFF3 SLC40A1 RPL36 CFL1 FDFT1 SERINC2 TBC1D8 ATP5F1D NDUFS5 SLC25A6 MT-CYB HNRNPF SNCG NDUFB1 EIF3F SH3BGRL3 SDC4 C6orf15 PRRC2B RASD1 PRMT1 ENG XDH NAAA ZFP36 EGR3 DHRS3 PRPS2 APLP2 FBP1 PLCG2 EPHX1 SERF2 TSHZ2 FABP3 TIMM13 SNX6 MICOS13 LYZ SUMO2 CH25H RBP7 DSP LGALS3BP TMEM165 MICOS10 TCEAL3 TMEM14A GFPT1 SHISA5 LGALS3 HIBCH MYO6 TMX4 RPS2 AKR1A1 DYNLRB1 SUB1 ELOB GPT SLC37A1 PRELID1 CDC37 LDHB GPRC5B CFAP36 MIER1 TACSTD2 C6orf62 ARHGDIB IK TRIOBP TNFRSF11B PTMA CBX1 FIBP THOC2 EPAS1 CLIC1 KLF6 RPL8 HMGB1 REX1BD SNRPB ACTB APPL1 ZNF428 FAM174A TLR2 OAZ1 EBPL GMPPB VPS53 RAD21 CAMTA1 MAFF CDIPT IFITM1 SERPINB1 TC2N XRN2 EMP2 LMNA AHNAK ARRDC1 LTBP3 NTRK2 WFDC2 ERGIC3 SASH1 EIF3B BCAM NFAT5 TUBA1A HSPH1 GREM2 ARID5A ANXA2 H1-10 CHURC1 PTPN12 NR4A2 MT-ATP8 SERPINF1 POLR2F CYSTM1 HNRNPR IFI27L2 CLSTN3 PDK4 MYADM TMEM120A CD9 TAGLN HES1 SMPDL3B CHMP1B BTG2 VAT1 RPLP0 SVBP SPP1 HES4 COX7A1 CRYAB NOP10 LEPROTL1 PHF14 TLE5 OSBPL8 CANX VDR TMEM230 OPTN SUN1 CIRBP BPTF ARPC1A PLPP1 CD74 DUSP6 RPS29 CHMP5 NDRG2 IFT20 FTL SPCS2 RASSF6 RAB14 SLC75A1 ERH COX7B PAIP1 FKBP8 MRPL36 GSTM3 TMEM59 KIF9 CRK SPARCL1 GAPDH C1QBP FERMT2 ING1 FTH1 GLO1 SLC25A37 TMEM14C TPM4 ARHGEF26 PPIA CALB2 TKT HNRNPA1 TM4SF1 CD99 SERPINB6 SLC25A29 DMD RPL10A MED4 CLTB ACAT2 RGCC IFNGR1 STC2 PSMA4 GSN BCLAF1 RARRES2 KCNN4 BLVRB HIKESHI CYBRD1 GSTO1 SYPL1 HNRNPA3 TXN2 MED13 AP1M2 MT1X PRSS8 CCT7 ARLN PDLIM5 TMEM179B MGST3 MCUR1 CORIN ADAMTS1 RORC FAU TMEM236 ADCY3 SUPT4H1 SOD2 PRXL2A RPL35 CYB5R3 NCOA7 HAPSTR1 OSMR SNRPB2 LAPTM4A TIMP4 ANP32B TMED2 DNAJC8 ANXA5 DDIT3 SPTAN1 MTA1 RO60 TOMM20 SLC35A2 VSIR MAT2A DDR1 HCFC1R1 ELAPOR1 GNG5 SRGN PKIG H2AZ1 EGFL7 SPTSSA COL6A2 FAM20C KIF5B DDIT4 SDCBP NUDC LGALS1 NHP2 HIBADH HEXB CHD1 CFAP20 FXYD5 MEF2A ANAPC16 RPL37 IVNS1ABP PAPOLA SH3BGRL GINM1 RPS14 PLAAT4 GSS COL18A1 YWHAG RTN4 DDX60L C11orf58 GTF3C5 ATP6V1F ILF3 YWHAB ZFP36L1 TMEM123 ID1 G0S2 PTHLH TOMM22 LITAF MCEE ASXL1 NDUFB7 FAM3B ESD SEM1 SSBP4 MXRA7 HSPE1 POLR2L ARHGEF9 IER5L CCND1 MVD PRKAR1A FAM107B RPL27A BEX3 SNRPD3 TIMP1 HNRNPC MRPL11 PCBP1 RAP1B SELENOP RWDD1 H3-3B BTG1 SMDT1 MTLN NANS CAP1 STAT3 PGM1 SUMO3 AQP3 RNF145 EIF5B IRX3 CHIC2 PLPP3 ATP6V0E1 C8orf33 ETFB RPL24 EHF SAT1 MLEC KLK6 IFITM2 TUBB RSL1D1 HSP90AA1 COX7C DSTN JAK1 MLX HOOK2 UXT LDLR NBDY MOB2 PSMG2 EIF3H MSN MLF1 CRABP1 COMMD6 CES4A RDX GOLGA7 NCKAP1 IDI1 ETS2 EPS8L2 CRTAP DYNC1I2 ALDH2 THRB TRIR SMARCD3 CMTM6 ANP32A NAP1L1 COL3A1 RPLP2 PRDX1 AP2B1 SREBF1 UQCR10 PRRC2C HYAL2 PLIN5 FASN SNU13 GMFG RPS15A HSP90B1 SLFN13 CCDC107 TIMP2 HMGN3 IRX2 STOML2 SLC1A2 DEK SCGB3A1 MGLL GALE TMEM176A LARGE2 CREB3L1 CAV2 LHFPL6 PGAM1 RALGDS ANG POLR2J MOGAT1 RPL23 APH1A PDHA1 IER3 CHP1 CHMP3 HSPA5 LPAR6 ITGB1BP1 EPS8 PNKD HNRNPA0 ATP5MC2 CERS4 MUC1 FKBP9 PPM1K TUBB2A ZFAND5 GTF3A SDC2 BBLN PHACTR2 STATH RPS24 ELF1 NOL7 UBA5 TMEM125 ATP5MJ H2AJ EEF1B2 SNX3 LAMB2 HIPK3 NNMT RPL3 POLE4 RBMS1 CKB RAB3IP GADD45B EIF3K ANGPTL4 KLF2 PEBP1 CSN3 FOLR1 DCN ATRAID NUPR1 SRRM1 RPL36A THRSP MGMT UBE2R2 DDX21 LIMCH1 S100A9 SLC38A1 SET RAB18 EGR1 RPS9 SSR2 ODAM RPS16 BANF1 GTF2I PLAT NHERF2 DGUOK RPS11 EGF WWTR1 ADH5 AK3 OCIAD2 SF3B5 DNAJB2 NAA10 GIPC1 PFN2 RPL21 TBCB VWF KLHL2 NDUFB8 SOCS2 EIF4A1 BLOC1S1 TECR HMGB2 PYCR1 FOXP1 EI24 HTRA1 COL4A2 MT-ND4L MARCKS RPS21 EIF1AX ATP1A1 RANBP1 ARGLU1 PCDH9 SRP9 SF3B1 TSPAN4 CALM1 DERL3 SPATS2L ZNF22 KLF4 SLFN5 SPINT2 CNTFR CD14 VAMP8 AREG PLS3 RABAC1 RPS20 SERTAD1 NFIA TACC1 GNAI2 SCARB2 SF1 CHCHD7 ESAM LMO4 PAIP2 VDAC3 RND3 WTAP H3-3A CRIM1 MT1E FLYWCH2 GNB1 DNAJA1 MMAB DHRS7 JUNB EIF3M TRPS1 PSME1 TMCO1 KLF9 IDS GSTP1 IDH1 SP110 DDAH2 MT-ND5 CHMP4A CFAP97 ACTR3 ARPP19 FIS1 NFE2L2 B4GALT1 RPL37A PPIG MUC4 CTNNBIP1 JMJD1C COL6A1 EID1 SLC46A3 RAB5C PRNP TNRC6B POLR2I TXNIP DNAJB6 PDIA6 LPP COL4A1 DDT VGLL4 MROH6 ARL6IP1 B2M SLC41A1 GYPC EIF2S3 CNDP2 UBE2D1 B4GALT4 COPRS MAP4 RPS5 UQCRQ RPL18 RNPS1 PHB2 BTG3 CTSD HSPD1 ARPC5 C12orf57 MRPS21 NUDT14 ANKH PAWR GPAT2 TOB2 C19orf53 C3 COXFA4 SSB PRSS23 FBL TMEM160 DARS1 AFDN RPS8 DST KLF15 MIIP MTUS1 TCEAL9 MAGED2 INSR AZGP1 IP6K2 SLC50A1 PPP1R14A UBXN1 ADD1 XRCC5 YBX1 CAPZB SOCS3 PPP1CC SMCHD1 STOM TAOK1 ITPR2 TNFSF10 PIGR JPT1 ZYX RPL13A AIP FABP4 MPC2 EIF4G2 CLU IQGAP2 DAD1 BRK1 AGPS DNAJA4 MAPK3 VAMP2 CSDE1 DRAP1 FABP5 SLIRP PSMA7 PRDX2 RAC1 GLRX5 XBP1 ETS1 NUFIP2 TINAGL1 ATF3 TPM1 PNRC1 EMP3 RSF1 SHISA8 DNAJC19 TJP3 NENF RPL22L1 PDXK GRN LTF FLNA PTTG1IP RHOA ITM2B TMEM182 SCGB2A2 CCNI YBX3 HLA-DRB1 GFUS SSR4 BAMBI CTNNB1 IQGAP1 MOB1A CD34 CES3 ATP5PF NME4 NUCB2 FOSL2 HSBP1 RPL12 KCTD3 SOX10 DCTN3 PDZD2 ZMYND11 AAMDC TAF7 COX6C TMEM258 CIDEA PCNP RPS25 PMP22 EEF2 RPS7 BCAT2 LSM2 EIF1 RPS19 STMN1 MEF2C ARIH1 DRC9 CASP8 CLIC4 LSM7 TXNDC12 TPM3 LMCD1 RACK1 CHPT1 TRIB1 OXCT1 ITGB1 SEC16B DLC1 TAX1BP3 TAX1BP1 DHX36 RPS12 LAMP1 WNK1 NDUFS4 NDUFB10 MT-ND1 RHOB EIF1B EMCN PERP RSL24D1 DUSP4 UBE2Q2 MIF TCF4 UQCRB MPG CPE LSM6 CKS2 RPL7 CD24 NECTIN2 SOD1 LAMTOR4 TRA2A ALDH1A3 ORAI1 RERG SRP14 MORF4L1 CAVIN3 ATP2C2 CAV1 SPARC EBP TPI1 SON SNRPG HLA-DRA TCEA2 DCXR GABARAPL2 TXN BAX RTRAF IL6ST FXYD1 SQLE RTF1 SOX4 RPL32 GADD45G HNRNPH3 PPP1R13B BICDL2 RPL7A CIMAP1B TMEM176B CRABP2 HIGD2A CTBS RPS26 NSA2 NDUFA11 CSNK1A1 RBPMS CDC7 PALLD EIF4EBP1 PDZK1IP1 CARD19 RPL28 PPIC BZW1 EIF3E CAST RPS28 MSMO1 CHCHD5 PSMA2 UGP2 CCN2 SUPT16H RPL19 PTGES3 P4HB NDUFA13 SELENBP1 TIMP3 SNRPE PHPT1 EFCAB14 FMO5 CLDN7 MCCC2 SPRY1 MT-ND2 SOD3 CALM2 MYCBP2 KRTCAP3 PLIN3 RBM17 ARL6IP4 NONO PITPNB HERPUD1 ANAPC11 S100A10 PKM PRCP NAA38 MYLIP MT-CO1 POLR2K RPS4X CDKN1A C1GALT1 TMEM87B PRDX4 LRG1 CFLAR RABEP1 MAGIX ACTN4 DDX3X UBE2N UBA52 CRIP1 FUCA1 CLDN8 C1orf21 ABLIM1 PSMB9 TMEM92 CD63 BST2 MIDN VEGFA TBCA SEC61G XAB2 ARL5B HIGD1A PFDN4 RPLP1 RPS6 RPL13 DSG2 UBL5 PLAC9 CIAO2B EXTL1 ADAM10 ARHGAP45 DAP UBE2H CCN1 TSC22D1 HINT1 RAB34 NEDD8 TPM2 APP NICOL1 RNH1 CAMK2N1 PKN3 MYO1B WEE1 ADRB2 AQP1 WSB1 TUSC3 RGS10 TMEM147 LIFR PODXL SNRPN PON2 PA2G4 PLA2G3 ZBTB20 SELENOF EDF1 GMDS QKI RPS27 FAAP20 IAH1 ATP1B1 RPL4 ATP5PO TGFBR3 SERTAD3 PPP1R14B CYB5A RAI14 UBE2D2 FOS GNAS PCM1 SNRPF ERF FKBP1A CAPN2 MT-CO2 PYURF TMEM63A TCEAL4 HSPA1B PANK3 EIF4B TBC1D24 CTSZ LALBA BRD2 HDDC2 CCT4 AMD1 NTAN1 MT-ND3 CPQ SWAP70 NINJ1 CNN3 PNP C11orf96 HYI RPS27A ZNF106 COA3 ALDH1L1 RPSA CREBRF HNRNPH1 IMPDH2 SRSF3 SHMT1 KRT8 RDH11 ARG2 ENAH PPT1 NBEAL1 RAMP2 GLIPR2 NXT1 RHEB TM9SF3 CXCL12 HAPLN3 CTDSP1 RAN LPO FHL1 STXBP2 NBL1 UBE2F BOD1 NR4A1 SPTBN1 GLOD5 GLG1 COXFA4L3 CSN1S1 ABI2 IFI16 BNIP3L HLA-E IGFBP7 NDUFS7 CLDND1 MCL1 TM7SF2 CBX6 RBBP4 STK3 CDV3 HSPG2 MBNL2 GAS6 SEC14L1 ECRG4 IDH2 RHOC VCL CYCS SGK1 SEC11C ITM2A H2AZ2 TYMP SEC11A CSRNP1 SLC39A1 BRINP1 YWHAZ CAMSAP3 ELOVL1 COL15A1 LARP7 LUZP1 RASSF7 BRI3 DDX18 CBX3 ADM BNIP2 CNBP SPAG9 PFDN5 PRP4K HLA-DPA1 CUTA RPL15 MCRIP1 LAMTOR5 EIF4E ELF5 LMAN2 YTHDC1 CTSF S100A1 TMA7 LSS EIF3L SFRP1 ID2 TSPAN12 CISH CAPZA2 MYL6B SSH3 RBBP6 EEF1A1 OCIAD1 CUEDC2 SKIL ARID5B UBE2B DYNLL1 VPS13C SLC44A1 ACSS2 RPL9 RPL30 ANXA1 EPCAM TMEM171 RPL6 PLPP2 DUT SLC30A2 SNRPD1 ARF6 TRAPPC1 SAR1B ALDH7A1 MT-ND4 C2CD4B AKAP6 CD320 OSER1 RUNX1 MYC ELOVL5 TBC1D9 ALKBH7 SERINC1 FUS HLA-B TSC22D2 WBP2 ATP1B3 MDK CDC42EP1 RBMX PEA15 KDM6B DAB2 SMIM22 POLR1D PRDX5 NPFFR2 BCL3 TPRKB UQCRH TSPO MRC1 ERRFI1 ANKRD10 HNRNPM ZNHIT1 INTS6 ACO1 DNAJC12 PPP1R16A IGFBP5 SFPQ MACF1 SERPINF2 NACA SERBP1 EIF5A NDUFB2 CLEC2B DNAJC10 MUC15 AIF1L RPL22 UQCR11 HSD17B2 CSRNP3 LRRFIP1 NIBAN2 GPHN TMEM109 ACSL1 CLINT1 KCNK1 UPF3A TMSB4X YES1 RHOBTB3 RBX1 ID4 RPL27 IGFBP4 SYCE1L VDAC2 CBX4 RNF7 CALD1 KCNK6 PCBP2 GPAT4 ATRX BORCS7 MYL6 RSRC2 SELENOK RSU1 KRT10 RPL10 LUC7L3 EIF3G BUD31 TOMM7 PALMD KLF10 ALAS1 ANXA3 PDCD10 IFI6 WAC SLC38A2 DUSP5 TBL1XR1 SLPI COX6B1 WDR83OS PPFIBP1 PAK2 UACA IGFBP2 COX4I1 UGCG VMP1 MAP1LC3A GRHPR ARID4B SOSTDC1 ROCK2 HMG20B PHLDA1 CLDN5 LAMA3 SIVA1 SRSF9 RPS3
